Gene lists read by software from the paper's tables and supplementary files (Rummagene). Names were converted to human gene symbols, whatever the organism studied; row order is not kept.

Genes (26): DTX2, YLPM1, CD47, ZPBP, MUC1, CNNM2, TFF2, TFF1, TRB, TAP1, SPAG5, BFSP2, MAGEA9, ISG15, CHST7, VCAM1, CD44, P3H3, NPRL2, PRODH, GYPB, CEACAM3, SART3, TM4SF1, NTN3, FUT6
Column: 1476-4598-4-9.nxml--Symbol
Caption: reverse transcriptase (Invitrogen, Inc.). Primers for each gene were designed to produce products of **10**CBLBFGF9HRKIAPPER3SSTPHLDA2PTK2BREG1AREG1BXPC

Genes (11): CBLB, IER3, IAPP, REG1A, XPC, HRK, REG1B, PHLDA2, PTK2B, FGF9, SST
Column: 1476-4598-4-9.nxml--Gene_Symbol
Caption: reverse transcriptase (Invitrogen, Inc.). Primers for each gene were designed to produce products of **10**CBLBFGF9HRKIAPPER3SSTPHLDA2PTK2BREG1AREG1BXPC

Genes (10): PHLDA2, IAPP, CBLB, FGF9, PTK2B, REG1A, HRK, SST, REG1B, XPC
Column: 1476-4598-4-9.nxml--Gene
Caption: reverse transcriptase (Invitrogen, Inc.). Primers for each gene were designed to produce products of **10**CBLBFGF9HRKIAPPER3SSTPHLDA2PTK2BREG1AREG1BXPC

Paper: PMC549185
